Paper: PMC1995616
Gene lists read by software from the paper's tables and supplementary files (Rummagene). Names were converted to human gene symbols, whatever the organism studied; row order is not kept.

Column: 1471-2350-8-S1-S8.nxml--Unnamed_6
Caption: Table **3**  Top ranked SNPs within 60 kb of a gene and associated with five or more of the phenotypes studiedIL6RSCN1ARHBDD1NDUFS4SNTG1FAM38BC20orf1333' of SOD3GPR98FRKC7orf16
Genes (17): MTHFD1L, ADARB1, NID2, SYT10, SNRPN, CDRT4, KYAT3, SNTG1, PAX3, COL1A2, LRRC9, ETAA1, RHBDD1, GSTO2, LIPF, IL6R, FOCAD

Column: 1471-2350-8-S1-S8.nxml--Gene_region
Caption: Table **3**  Top ranked SNPs within 60 kb of a gene and associated with five or more of the phenotypes studiedIL6RSCN1ARHBDD1NDUFS4SNTG1FAM38BC20orf1333' of SOD3GPR98FRKC7orf16
Genes (10): MACROD2, NDUFS4, PPP1R17, SNTG1, FRK, SCN1A, IL6R, ADGRV1, PIEZO2, RHBDD1
